Paper: PMC9193853
Gene lists read by software from the paper's tables and supplementary files (Rummagene). Names were converted to human gene symbols, whatever the organism studied; row order is not kept.

Column: mmc2.xlsx-dgidb_export_2022-05-10-search_term; mmc2.xlsx-dgidb_export_2022-05-10-match_term; mmc2.xlsx-dgidb_export_2022-05-10-gene
Caption: Supplementary material
Genes (19): ZNF385D, TSHZ2, ZSCAN25, SLC39A8, BCL6, ZDHHC7, IKZF1, SLC30A9, ZNF423, GLI1, ZEB1, ZNF211, ZNF565, ZNF804A, ZMAT4, SLC39A14, BAZ2B, ZNF134, RNF112

Column: mmc1.xlsx-Human-Gene_symbol
Caption: Supplementary material
Genes (568): ZNHIT1, ZNF135, ZNF461, ZNF276, ZCCHC4, ZNF580, ZNF672, ZNF823, ZKSCAN1, MZF1, ZCCHC2, ZNF114, ZBTB10, ZNF18, ZNF350, ZNF165, ZNF576, ZDHHC24, ZNF83, ZNF524, ZNF577, ZFYVE1, IKZF5, ZDHHC23, ZNF785, ZBTB33, ZNF703, ZBTB7C, ZFR, BAZ2A, ZBTB20, ZNF345, ZNF213, ZNF705A, ZNF41, ZBTB41, ZSCAN25, ZNF493, ZNF793, TSHZ3, ZNF84, ZZZ3, RTL4, ZBTB44, ZNF300, ZNF22, SLC39A4, ZMAT4, ZFY, ZNF654, ZNF234, ZNF66, SCRT1, ZNF385B, ZNF696, ZNF337, ZNF704, ZNF215, GZF1, ZFP3, ZNF582, ZC3H12C, ZNF354B, ZNF664, ZNF484, ZNF768, ZNF593, ZBTB16, ZNF764, GLIS2, ZNF444, ZDHHC15, ZNF318, GATAD1, ZNF443, ZNF285, ZNF23, ZNF438, ZNF780B, ZNF682, ZNF226, ZNF320, VEZF1, ZEB2, ZC3H10, ZNF43, ZNF677, ZNF200, ZKSCAN3, POLR1H, ZBTB11, ZNF609, ZFP82, SLC39A3, ZNF606, CTCF, ZC3H7B, MORC4, ZNF91, ZNF607, ZNF544, FIZ1, ZNF385A, ZNF254, ZNF592, ZBTB43, ZBTB9, ZNF622, SLC39A13, ZNF620, BCL6, ZNF253, GATAD2A, ZNF408, ZFHX4, ZHX2, ZNF770, ZBTB40, ZNF595, ZSCAN5A, ZNF804B, ZNF501, ZSCAN18, ZNF256, ZNFX1, SLC30A4, ZNF714, ZBTB6, ZNF319, ZNF470, ZNF32, ZBED4, PATZ1, ZNF57, ZBTB39, ZNF658, ZSCAN22, ZNF449, ZMAT2, ZXDA, IKZF1, ZNF616, ZNF766, ZNF157, ZNF586, ZFAND1, ZC3H4, ZNF236, ZFP69, ZNF391, ZMYM3, ZSCAN9, ZNF395, ZNF331, ZBTB12, ZNF30, ZNF655, ZNF530, ZNF20, ZBTB14, ZNF778, ZNF562, ZNF600, ZNF709, RC3H1, ZNF581, ZCWPW2, ZNF618, ZBED1, ZNF134, ZMAT3, ZNF398, PTGR3, ZNF511, FEZF2, ZNF48, IKZF4, ZHX3, ZDHHC20, OMA1, ZXDC, SLC39A9, ZFP36, ZNF598, ZNF529, ZNF711, SLC39A8, ZNF804A, ZNF571, ZNF100, ZNF366, ZNF394, ZSWIM1, ZNF644, ZDHHC2, ZFP36L2, ZNHIT3, ZNF225, ZMYND19, ZNF683, ZNF671, ZNF26, ZBTB1, ZFYVE21, SLC39A2, ZNF613, ZBTB5, ZBTB3, ZFHX3, NOAZFP, SLC30A3, SLC39A14, ZNF638, ZNF594, ZSWIM7, ZNF782, RNF114, HELZ, ZNF503, BAZ1A, ZKSCAN5, ZNF292, ZC3H11A, ZDHHC3, ZNRF3, ZNF775, ZNF543, ZMIZ2, ZNF565, ZNF45, ZNF235, UBR3, ZKSCAN7, ZC3H12D, ZNF430, ZSCAN26, ZNF567, ZNF143, ZSCAN1, ZNF692, ZSWIM6, ZSCAN10, ZBTB2, ZNF792, ZNF133, ZNF229, ZNF324B, ZMYM4, IKZF3, ZNF286A, ZNF670, ZBTB24, ZNF749, RNF112, ZCCHC10, ZNF627, FLYWCH1, ZMYM2, ANKZF1, ZNF783, ZNF800, ZNF77, ZSWIM5, ZNF555, ZNF687, ZNF583, ZNF224, SLC30A7, ZNF14, ZNF317, ZNF791, DPF3, ZNF211, ZNF674, ZNF329, ZNF219, ZNF700, ZBTB47, ZNF536, ZNF287, ZCCHC7, ZMYND12, ZKSCAN4, ZNF507, ZFYVE16, ZNF680, ZC3H8, ZNF557, ZMIZ1, ZNF140, ZFAND5, ZNF425, ZNF549, ZNF384, ZNF10, RBSN, ZNRF4, KRABD4, ZNF85, ZFP91, ZBTB7B, ZFAND2A, BAZ2B, ZNF410, ZNF385D, ZNF710, INO80B, ZNF79, TUT7, ZDHHC14, RNF115, ZNF519, ZNF221, BCL11A, ZNF479, MSS51, ZHX1, ZNF436, ZEB1, ZNF525, DPF2, ZNF500, ZNF197, ZNF546, RBCK1, ZNF136, ZNF146, ZNF563, ZCCHC14, ZBTB18, ZNF415, ZIM2, ZNF417, ZBTB17, ZBTB26, ZNF787, ZCRB1, ZFP14, ZNF8, ZNF561, ZNF684, ZNF76, ZNF222, HINFP, ZNF101, ZSCAN4, RC3H2, ZNF71, ZNF24, ZNF510, GLI1, ZFX, ZRANB3, ZNF575, ZCCHC17, ZNF660, ZC3H15, ZBTB34, ZNF587, MAZ, ZNF497, SCAND3, ZNF358, ZNF596, ZNF174, ZNF69, ZNF423, GLIS1, ZNF75A, ZDHHC18, SLC30A5, DZIP3, ZNF282, ZDHHC9, ZNF570, ZBED3, TRAFD1, ZFAND3, ZNF708, ZNF485, ZNF92, ZFYVE26, ZNF560, ZNF397, ZNRF2, ZNF473, ZNF597, ZDBF2, ZNF117, ZNF675, ZNF608, ZNF512, ZNF584, ZNF610, ZSCAN21, ZNF426, AMZ2, GLIS3, ZNF3, TSHZ2, ZFP62, SLC39A6, ZNF365, ZNF780A, ZNF721, ZNF585B, ZNF37A, CASZ1, TUT4, ZNF217, ZNF605, ZFP28, ZNF451, ZNF34, ZDHHC13, ZDHHC6, ZMYND8, ZDHHC16, RBAK, ZMPSTE24, ZNF207, ZNF324, ZNF195, ZNF569, ZC3H12A, ZNF184, ZNF180, ZCCHC12, ZNF28, SLC30A1, BCL6B, ZMYM1, ZNF619, SLC39A12, ZNF251, ZNF630, ZNF416, ZDHHC21, ZNF274, ZNF233, SCRT2, ZNF175, ZNF445, ZNF239, ZNF383, ZNF471, ZSCAN2, SLC30A9, ZDHHC8, ZDHHC7, ZNF442, ZNF260, ZRANB2, ZC3HAV1, ZNF334, ZNF93, ZNF280A, ZC3H18, ZFAND6, ZNF268, ZBTB38, ZXDB, ZNF44, ZNF230, ZNF467, ZNF697, ZFP57, ZC3H3, ZFP2, TSLIG1, ARFGAP2, ZNF689, ZNF189, ZNF573, ZNF623, ZNF19, AMZ1, ZNF346, SLC39A1, ZNF676, ZNF155, ZPR1, ZCCHC3, AZGP1, ZNF462, ZSCAN31, PTGR2, CIZ1, ZNF25, ZNF138, ZNF667, ZMYND11, ZNF691, ZNF629, ZFHX2, ZSWIM4, ZFYVE9, ZNF227, ZBTB7A, ZFP1, ZNF107, ZNF639, ZNF707, ZBTB35, ZNF148, MORC3, ZNF771, ZNF205, ZFP69B, ZFPM2, IKZF2, ZNF747, ZNF367, ZNF688, ZNF428, CBLL2, ZNF706, ZNF420, ZNF579, ZNF517, JAZF1, SLC30A6, ZCCHC8, MORC2, ZNF568, ZNF208, CTCFL, ZNF264, ZNF106, ZNF441, ZC3H13, ZFP64, ZNF540, ZNF646, ZNF354A, ZNF774, ZCWPW1, ZNF626, ZNF80, ZFP36L1, ZNF678, ZNF585A, ZNF404, SLC39A10, ZMYND15, ZNF516, ZRSR2, ZNF132, ZNF492, ZC3H14, ZNF141, ZNF343, ZNF223, ZNF75D, ZNF70, ZNF558, ZNF277, ZRANB1, BCL11B, ZNF527, ZNF33B, ZNF662, ZNF396, ZNF250, ZDHHC11, ZNF614, ZNF652, ZNF304
